Paper: PMC9166426
Gene lists read by software from the paper's tables and supplementary files (Rummagene). Names were converted to human gene symbols, whatever the organism studied; row order is not kept.

Column: 12987_2022_333_MOESM1_ESM.xlsx-Proteins_according_to_abundance-Unnamed_10; 12987_2022_333_MOESM1_ESM.xlsx-Proteins_alphabetically-Unnamed_10
Caption: Glioblastoma cyst fluid from a separate cohort of **1**  Additional file 1: Table 1. Proteins identified in cyst fluid from cystic glioblastomas. Cyst fluid was harvested from 12 cystic glioblastomas. Data are number of samples in which the protein was detected, log-10 values of raw data (area under the curve) from the mass spectrometry analysis; mean ± SD as calculated from the samples with positive identification of the protein in question. On the first page, proteins are listed according to abundance and number of positive samples in glioblastoma cyst fluid. On the second page, proteins are listed alphabetically. In the rightmost columns, data on peptide counts are given together with gene names and FASTA headers
Genes (1177): A1BG, A2M, AARS1, ABAT, ABCB9, ABHD14B, ABI2, ABRACL, ACAA1, ACAA2, ACAT1, ACAT2, ACO2, ACP1, ACTN1, ACTN4, ACTR2, ACTR3, ADAM28, ADAM9, ADAMDEC1, ADAMTS1, ADD1, ADD2, ADGRG6, ADH5, ADIPOQ, ADK, ADM, ADSL, AEBP1, AFM, AGA, AGRN, AGT, AHCY, AHNAK, AHSG, AHSP, AIF1, AK1, AK2, AKAP12, AKAP9, AKR1A1, AKR7A2, ALAD, ALB, ALCAM, ALDH16A1, ALDH1A1, ALDH7A1, ALDH9A1, ALDOA, ALDOC, ALYREF, AMBP, ANGPT2, ANGPTL4, ANK1, ANK2, ANP32A, ANP32B, ANP32E, ANPEP, ANXA1, ANXA3, ANXA4, ANXA5, ANXA6, AP2A1, APCS, APEX1, API5, APLP1, APMAP, APOA1, APOA2, APOA4, APOB, APOBR, APOC1, APOC3, APOC4, APOD, APOE, APOF, APOH, APOL1, APOL2, APOM, APP, AQP4, ARCN1, ARHGDIA, ARHGDIB, ARPC2, ARPC3, ARPP19, ASAH1, ASL, ASRGL1, ATG3, ATIC, ATP5F1A, ATP5F1B, ATP5F1D, ATP6AP1, ATP6V1A, ATP6V1B2, ATP6V1F, ATP6V1G1, ATRN, AXL, AZGP1, AZU1, B2M, B4GALT1, BABAM1, BAG3, BANF1, BASP1, BAX, BCAM, BCAN, BCHE, BID, BIN1, BLMH, BLVRB, BMP1, BOLA2, BPGM, BROX, BSG, BST1, BTD, BTF3L4, C1QA, C1QB, C1QBP, C1QC, C1QTNF5, C1R, C1RL, C1S, C2, C3, C4A, C4B, C4BPA, C4BPB, C5, C6, C7, C8A, C8B, C8G, C9, CA1, CA2, CAB39, CACNA2D2, CACYBP, CADM1, CADM4, CALB2, CALD1, CALR, CALU, CALY, CAMK2B, CAMK2D, CAMP, CAND1, CANX, CAP1, CAPG, CAPN1, CAPN2, CAPNS1, CAPRIN1, CAPS, CAPZA1, CAPZA2, CAPZB, CARD9, CARHSP1, CARS1, CAST, CAT, CBR1, CBX3, CC2D1A, CCDC126, CCS, CCT2, CCT3, CCT4, CCT5, CCT6A, CCT7, CCT8, CD109, CD14, CD163, CD248, CD44, CD5L, CD93, CD99, CD99L2, CDC37, CDC42, CDH1, CDH11, CDH13, CDH2, CDH20, CDH4, CDH5, CDH6, CDV3, CEACAM1, CEACAM5, CEACAM6, CEP126, CETN2, CETP, CFB, CFD, CFH, CFHR4, CFI, CFL1, CFL2, CGREF1, CHGA, CHGB, CHI3L1, CHI3L2, CHIT1, CHL1, CHMP4B, CIRBP, CKB, CLEC11A, CLEC3B, CLIC1, CLIP2, CLSTN1, CLTA, CLTB, CLTC, CLU, CMPK1, CNDP1, CNDP2, CNN3, CNPY2, CNTN1, CNTN2, COL18A1, COL1A1, COL1A2, COL3A1, COL4A2, COL5A1, COL5A2, COL6A1, COL6A2, COL6A3, COMMD9, COMP, COPB1, COPS2, COPS4, COPS5, COPS8, CORO1A, CORO1C, COTL1, CP, CPB2, CPN1, CPN2, CPPED1, CRISPLD1, CRK, CRKL, CRP, CRTAC1, CRYAB, CSE1L, CSF1, CSF1R, CSPG4, CSPG5, CSRP1, CST3, CSTB, CTNNB1, CTSB, CTSD, CTSG, CTSH, CTSL, CTSS, CTSZ, CTTN, CUL1, CUL5, CUTA, CYB5R3, CYCS, CYFIP2, CYRIB, DAG1, DBH, DBI, DBN1, DBNL, DCD, DCLK1, DCTN2, DCTPP1, DDAH1, DDAH2, DDI2, DDRGK1, DDX17, DERA, DFFA, DKK3, DLD, DLST, DMTN, DNAJB1, DNAJB2, DNASE2, DNPEP, DNPH1, DPEP2, DPP3, DPYSL2, DPYSL3, DRAXIN, DSC2, DSG2, DST, DYNC1H1, DYNC1I2, ECH1, ECM1, EEA1, EEF1B2, EEF1D, EEF1G, EEF2, EFCAB14, EFEMP1, EFHD2, EFNA1, EFNA3, EFNB2, EIF3B, EIF3J, EIF4A1, EIF4B, EIF4H, EIF5A, ELANE, EMILIN1, ENAH, ENDOD1, ENG, ENO1, ENO2, ENOPH1, ENPP2, ENPP4, ENSA, EPB41, EPB41L2, EPHX1, EPRS1, EPX, ERAP1, ERAP2, ERH, ERO1A, ERP29, ESD, EWSR1, EZR, F10, F12, F13A1, F13B, F2, F5, F9, FABP3, FABP5, FABP7, FAH, FAM174A, FAM3C, FASN, FBLN1, FBLN5, FBN1, FBP1, FBXO7, FCGBP, FCGR3A, FCGR3B, FCN2, FCN3, FDPS, FERMT2, FERMT3, FETUB, FGA, FGB, FGFBP2, FGFR1, FGG, FGL2, FH, FIS1, FKBP3, FKBP4, FLII, FLNA, FLNB, FLNC, FLOT1, FN1, FNBP1, FSCN1, FSTL1, FTH1, FTL, FTO, FUBP1, FUCA1, G6PD, GANAB, GAP43, GAPDH, GATD3, GBE1, GBP1, GC, GCSH, GDA, GDI1, GDI2, GFAP, GGCT, GGH, GLIPR2, GLO1, GLOD4, GLRX, GLRX3, GLUL, GM2A, GMFB, GMFG, GNAS, GNG12, GNG2, GNPDA1, GOLIM4, GOLM1, GOT1, GOT2, GP1BA, GPHN, GPI, GPLD1, GPNMB, GPR37, GPR37L1, GPX1, GPX3, GRB2, GRHPR, GRIPAP1, GSN, GSR, GSS, GSTM2, GSTO1, GSTP1, GSTT1, GUCA2A, GULP1, GUSB, GYG1, H1-2, H1-4, H1-5, H2AC21, H4C1, HABP2, HAGH, HBA1, HBB, HBD, HBG1, HCLS1, HDDC3, HDGF, HDGFL2, HEBP1, HEBP2, HEG1, HEXA, HGFAC, HGS, HIBADH, HINT1, HLA-A, HLA-C, HMCN1, HMGA1, HMGB1, HMGB2, HMGN1, HMOX1, HNRNPA2B1, HNRNPAB, HNRNPC, HNRNPD, HNRNPDL, HNRNPH1, HNRNPH2, HNRNPH3, HNRNPK, HNRNPM, HNRNPR, HNRNPU, HOMER1, HP, HPCAL1, HPR, HPRT1, HPX, HRG, HSP90AA1, HSP90AB1, HSP90B1, HSPA1A, HSPA2, HSPA4, HSPA5, HSPA6, HSPA8, HSPA9, HSPB1, HSPB6, HSPD1, HSPE1, HSPG2, HTATSF1, HTRA1, HYDIN, HYOU1, HYPK, IAH1, ICAM1, ICAM2, ICAM3, ICOSLG, IDH1, IDH2, IDS, IGFALS, IGFBP2, IGFBP3, IGFBP5, IGFBP6, IGFBP7, IGLL1, IL18BP, IL1RAP, ILF2, ILF3, IMMT, IMPA1, INPP5D, IPO5, IPO7, IQGAP1, IRGQ, ISLR, ISOC1, ITGAM, ITGB1, ITIH1, ITIH2, ITIH3, ITIH4, ITM2B, IWS1, JCHAIN, JPT1, KARS1, KATNAL2, KCTD12, KHDRBS1, KHSRP, KIF2A, KIF5B, KLC1, KLK6, KLKB1, KNG1, KPNB1, KTN1, L1CAM, LAMA4, LAMA5, LAMB1, LAMB2, LAMC1, LAMP2, LAMTOR5, LAP3, LASP1, LBP, LCAT, LCN2, LCP1, LDHA, LDHB, LGALS1, LGALS3, LGALS3BP, LILRA2, LMAN2, LMNA, LMNB1, LMNB2, LOX, LPA, LRG1, LRP1, LRRFIP1, LSAMP, LSM3, LSM5, LSM8, LSP1, LTA4H, LTBP1, LTF, LUC7L2, LUM, LYVE1, LYZ, LZIC, MACROH2A1, MAN1A1, MAP1A, MAP1B, MAP2, MAP4, MAP7D1, MAPK1, MAPK1IP1L, MAPK3, MAPRE1, MAPT, MARCKS, MARCKSL1, MASP1, MASP2, MAT2A, MBL2, MBP, MCAM, MDH1, MDH2, MED30, MEGF8, MERTK, MGAT1, MGP, MIF, MINPP1, MMP14, MMP16, MMP2, MMP9, MMRN1, MPO, MSLN, MSN, MST1, MT3, MTAP, MTDH, MTPN, MTURN, MXRA5, MXRA7, MYCBP2, MYH10, MYH9, MYO5B, MYRF, NACA, NAGK, NAP1L1, NAP1L4, NARS1, NASP, NAXE, NCAM1, NCAM2, NCAN, NCF4, NDRG1, NDRG2, NDUFV2, NEB, NECTIN1, NEFH, NEFL, NEFM, NEGR1, NELL2, NEO1, NES, NFASC, NHERF1, NIBAN1, NIBAN2, NID1, NID2, NIF3L1, NMB, NME1, NOL3, NONO, NPDC1, NPEPPS, NPM1, NPTX2, NPTXR, NPY, NRCAM, NRP1, NRXN1, NSFL1C, NTM, NUCB1, NUCKS1, NUCLEOLIN, NUDT5, NUMA1, NUTF2, OAF, OGFR, OLA1, OLFM1, OMD, OMG, OPCML, OPTN, ORM1, ORM2, OSCAR, OSTF1, OXCT1, OXSR1, P4HB, PABPN1, PADI2, PAFAH1B2, PAFAH1B3, PAICS, PALM, PAM, PARK7, PARP1, PCBD1, PCDH1, PCDH12, PCDH17, PCDH9, PCDHGC3, PCMT1, PCNP, PCOLCE, PCSK1N, PCYOX1, PDAP1, PDCD5, PDCD6, PDCD6IP, PDGFB, PDGFRB, PDIA3, PDIA4, PDIA6, PDLIM1, PDLIM3, PDLIM5, PEA15, PEBP1, PENK, PEPD, PFDN2, PFDN4, PFDN5, PFDN6, PFKL, PFN1, PGAM1, PGD, PGK1, PGLS, PGLYRP2, PGM1, PGM2, PGM3, PGRMC1, PHPT1, PI16, PIK3IP1, PIR, PITPNA, PKM, PLA2G7, PLCD1, PLCG2, PLEC, PLEKHO2, PLG, PLIN2, PLIN3, PLP1, PLS3, PLTP, PLXDC2, PMS1, PNP, PODXL2, PON1, PON3, PPA1, PPFIA2, PPIA, PPIB, PPIL3, PPM1A, PPP1CA, PPP1R12A, PPP1R14B, PPP1R7, PPP2R1A, PPP3CA, PRAP1, PRDX1, PRDX2, PRDX3, PRDX4, PRDX5, PRDX6, PRG2, PRG4, PRIM2, PRKAR2A, PRKCSH, PRMT5, PRNP, PROC, PROCR, PROS1, PROZ, PRPSAP2, PRTN3, PSAP, PSAT1, PSMA1, PSMA2, PSMA3, PSMA4, PSMA5, PSMA6, PSMB1, PSMB2, PSMB3, PSMB4, PSMB5, PSMB6, PSMB7, PSMB8, PSMB9, PSMC2, PSMD2, PSMD3, PSMD5, PSMD6, PSMD9, PSME1, PSME2, PTBP1, PTGDS, PTGES3, PTMA, PTMS, PTPRG, PTPRJ, PTPRZ1, PTX3, PVR, PYCARD, PYGB, PYGL, PYM1, PZP, QSOX1, RAB10, RABEP1, RAD23B, RALY, RAN, RANBP1, RBM3, RBM8A, RBP1, RBP4, RCN1, RCN2, RCSD1, RDX, REEP5, RGS10, RIDA, RNASE2, RNASE3, RNASET2, RNH1, RNPEP, RO60, ROBO1, ROBO4, RP2, RPL14, RPL24, RPL29, RPLP1, RPLP2, RPS21, RPS28, RPS7, RRBP1, RTN1, RTN4, S100A1, S100A11, S100A12, S100A13, S100A16, S100A4, S100A6, S100A8, S100A9, S100B, S100P, SAA1, SAA2, SAA4, SARNP, SART3, SBSN, SCFD1, SCG2, SCG3, SCG5, SCIN, SCOC, SCRN1, SDC1, SDC2, SDF4, SEC24C, SEC61B, SELENBP1, SELENOP, SELL, SEMA7A, SERBP1, SERPINA1, SERPINA10, SERPINA3, SERPINA4, SERPINA5, SERPINA6, SERPINA7, SERPINB1, SERPINB6, SERPINC1, SERPIND1, SERPINE1, SERPINF1, SERPINF2, SERPING1, SEZ6, SEZ6L, SF3A1, SFN, SFPQ, SFXN1, SGTA, SH3BGRL, SH3BGRL3, SH3KBP1, SHBG, SIGLEC16, SIGLEC5, SIRPA, SKP1, SLC2A1, SLC38A10, SLC39A10, SLC3A2, SLC4A1, SMOC1, SNCA, SNX18, SOD1, SOD2, SOD3, SPARC, SPARCL1, SPOCK1, SPP1, SPTA1, SPTB, SPTBN1, SRGN, SRI, SRP9, SRSF7, SSB, STAB1, STIP1, STMN1, STMN2, STOM, STX12, STX1A, STX7, STXBP5, SUB1, SULF2, SUSD5, SYMPK, SYNCRIP, TAGLN, TAGLN2, TALDO1, TBCA, TCN1, TCN2, TCP1, TF, TFG, TFRC, TGFBI, TGFBR2, TGOLN2, THBS1, THBS2, TIMP1, TJP2, TKFC, TKT, TLN1, TMPO, TMSB10, TMX1, TNC, TNFRSF21, TNR, TNXB, TOM1, TP53I3, TPD52, TPD52L2, TPI1, TPM2, TPM4, TPP1, TPPP3, TPR, TPT1, TREM2, TRIM28, TSC22D1, TSN, TTN, TTR, TUBA4A, TUBB, TUBB2A, TUBB2B, TUBB3, TUBB4A, TUBB4B, TUBB6, TWF1, TWSG1, TXN, TXNDC12, TXNDC5, TYMP, TYRO3, U2AF2, UBA1, UBA6, UBAC1, UBAP2L, UBE2H, UBE2L3, UBQLN2, UCHL1, UCHL3, UGGT1, UGP2, USO1, USP14, USP5, USP9X, VAPA, VASN, VAT1, VBP1, VCAM1, VCAN, VCL, VCP, VEGFA, VGF, VIM, VMO1, VSIG4, VSTM2A, VTA1, VTN, VWA5A, VWF, WARS1, WASF2, WFDC3, XPNPEP1, XPO1, XRCC5, XRCC6, YBX1, YIPF3, YKT6, YWHAB, YWHAE, YWHAG, YWHAH, YWHAQ, YWHAZ, ZNF428, ZYX
